Paper: PMC3093198
Source: Rummagene, which extracts columns of genes from supplementary tables. Genes are given as human symbols even where the study used another organism, and not in the table's order.

Column: v1.xml-Table_2-Gene
Genes (9): ACE CYP2D6 NAT2 SLCO1B1 CYP2C19 CYP3A5 ABCG2 CYP2C9 VKORC1
